Paper: PMC12139385
Gene lists read by software from the paper's tables and supplementary files (Rummagene). Names were converted to human gene symbols, whatever the organism studied; row order is not kept.

Column: 12870_2025_Article_6807.nxml-Table_1-gene_name
Genes (5): PTGS2, ESR1, HMGCR, PGR, PPARG

Column: 12870_2025_6807_MOESM2_ESM.xlsx-Table_S3-Unnamed_0
Genes (78): BRCA2, EPCAM, RET, PMS2, BRIP1, MSH2, C11orf65, MUC16, AKT1, KIT, STAT3, CDH1, TERT, SMAD4, AXIN2, SMARCA4, MSH6, ALK, CHEK2, FLCN, TSC2, NBN, PTEN, CDKN2A, CDK4, MET, PTCH1, BAP1, TUG1, HSP90AA1, POLD1, PKHD1, FH, APC, FGFR2, STK11, KRAS, BLM, RAD51C, RPS20, MLH3, ATM, HRAS, ESR1, RAD51D, NRAS, BMPR1A, DICER1, MLH1, BRAF, PDGFRA, MSH3, RINT1, CCND1, MUTYH, NF1, PKD1, TINCR, CTNNA1, KIF1B, MRE11, TP53, POLE, RB1, PIK3CA, RAD50, CDKN1B, AR, PALB2, CTNNB1, TOE1, EGFR, TSC1, CASP8, ERBB2, BRCA1, FANCC, BARD1

Column: 12870_2025_6807_MOESM2_ESM.xlsx-Table_S3-Unnamed_2
Genes (56): MARS1, SDHD, SUFU, DHFR, GANAB, SMAD7, PMS1, POT1, NF2, DLC1, PRKAR1A, GYS2, FANCM, CDC73, SERPINA1, RHOA, PIK3R1, ALB, CYP3A4, IL10, CYP2E1, FBXW7, JUN, ABCB1, RECQL, BCL2, MAPK1, GSTM1, PNPLA3, CDKN1A, G6PC1, RAD51, VDR, RECQL4, CDKN2B, FOXP3, MDM2, ATR, KRT19, RXRA, NR1I2, HIF1A, YAP1, FGFR1, VEGFA, SRC, SOD2, AFP, ABRAXAS1, IL2, ITGB1, WT1, CREBBP, INS, IDH2, TRMU

Column: 12870_2025_6807_MOESM2_ESM.xlsx-Table_S3-Unnamed_3
Genes (60): TMEM127, FOXM1, IGF2R, CXCL8, IGF1, CYP2A6, FANCD2, IFNG, ARID1A, CYP1A2, ALG8, EZH2, FANCI, NR1H4, MT-CYB, ICAM1, KDR, CDK2, UGT1A1, AURKA, PTGS2, RAF1, CDC25A, CD274, GSTP1, PKM, IL1RN, IRF1, FGFR4, RHBDF2, MAP2K1, SF3B1, HGF, RNASEL, SDHC, WRAP53, MCL1, ABCC2, BUB1B, KLF6, ERCC4, NBAS, AXIN1, JAK2, XRCC3, SRA1, EGF, CYP1A1, KRT18, NFKB1, TYMS, PTPN11, MUC1, SF3B2, GPT, RASSF1, CDKN3, ERCC5, MMP2, MMP9

Column: 12870_2025_6807_MOESM2_ESM.xlsx-Table_S3-Unnamed_4
Genes (66): TCF7, F2, ROCK1, PPARA, ZEB1, HMMR, ALDH2, CTAG1B, ABCB4, ODC1, TLR2, ATP7B, DPYD, CD44, CASP3, STAT1, FANCE, ERCC1, GREM1, MGMT, SDHAF2, EPHB2, AIP, CTLA4, RIOX2, KRT8, GPC3, BMP2, NRG1, TLR4, PHKA2, PARP1, BMP6, CXCR4, WRN, LRP6, IGF1R, CEACAM5, FANCA, CBS, SHC1, BIRC5, MAPK8, PRKN, GGT1, PYGL, GLUL, SMARCE1, PPM1D, PDGFRL, ADIPOQ, ABCB11, FLT1, NOTCH1, CYP17A1, CEBPA, MCC, LEP, MTHFR, TFDP1, CD82, ELAC2, ABCA1, ABCG2, SLC11A2, CRP

Column: 12870_2025_6807_MOESM2_ESM.xlsx-Table_S3-Unnamed_5
Genes (66): DLEC1, FHIT, SERPINE1, PGR, KLK3, MTUS1, TNFSF10, TP53BP1, SLC17A5, CALCA, SLCO1B1, RNF43, NQO1, APOE, NR1H2, FASN, MKI67, PHB1, CYCS, EGLN1, RAD54L, MECOM, XPA, DNMT3A, BIVM-ERCC5, CXCL12, BUB1, NAT2, BCAR1, CYP2D6, FANCG, KRT7, MAX, APOB, XRCC1, ABCC1, PHOX2B, TYMP, IGFBP3, FABP1, FOS, LARS1, RECK, CYP19A1, INSR, ERCC3, BCL2L1, ERCC6, PIK3CG, CPT1A, SLC67A1, PPP2R1B, GSTT1, SOX9, NTRK1, MMP1, PCNA, CCL2, CAMTA1, XPC, PDGFRB, TIMP1, DNMT1, CAV1, SMAD3, CASP10

Column: 12870_2025_6807_MOESM2_ESM.xlsx-Table_S3-Unnamed_6
Genes (73): DKK3, AKT2, OGG1, HSPA4, VIM, RAD51B, PLAU, PRKCD, POLG, FOXO1, IL1A, NPM1, SRD5A2, BTK, CAT, PHKG2, AHR, NKX2-1, PTK2, MAPK3, CBL, FGF2, HADHA, TOP2A, NOS2, TRIM24, HMGCR, IFNA1, ENG, CASP9, XBP1, TP73, VEGFC, GAPDH, SLC2A1, ATG7, RAC1, IL21R, CCL5, ESR2, IL4, E2F1, PDCD1, TGFBR1, SPP1, ADH1B, MAP3K1, SQSTM1, TGFA, WWOX, CDK1, ADAR, CFTR, FLT4, TNFRSF10B, FN1, CCNA2, BAK1, RARA, SP1, POLK, MXI1, NFKBIA, RABL3, IL12RB1, PPP2R1A, HMOX1, B2M, AREG, JAG1, MMUT, XIAP, IRS1

Column: 12870_2025_6807_MOESM2_ESM.xlsx-Table_S3-Unnamed_7
Genes (72): TSHR, TIMP2, SOS1, SPOP, APOA1, RUVBL1, RARB, MAD1L1, HSPA5, FANCF, GFER, CYP1B1, ALDOB, ALPP, HDAC1, CBR4, TNFRSF1A, MSMB, MED12, CDK6, MYCN, RB1CC1, XPO1, SMAD2, SKP2, PFKL, CALR, NME1, FARSB, HSD17B13, MITF, PLAUR, FAH, TCF7L2, TGFB2, IL17A, FBN1, BLACAT1, CSF1R, CYP2C9, DMD, LEPR, BSCL2, EPHA2, CHEK1, HMGB1, PLK1, SNAI1, KMT2D, GATA2, CDKN1C, POU5F1, BCL10, SST, GLI1, SOCS1, CCNB1, KRT20, HLA-DRB1, ERBB4, MMP14, ALG9, ABL1, SETD2, HSPB1, CD36, ETV6, CYP2C19, CP, CREB1, FOXO3, MT-CO1

Column: 12870_2025_6807_MOESM2_ESM.xlsx-Table_S3-Unnamed_8
Genes (78): CDH17, TTR, CD34, E2F4, SNAI2, CHUK, CSF2, PDGFB, MAP3K20, MAP2K2, BSG, CNOT9, CEACAM3, CYP3A5, STEAP4, FSTL1, RUNX3, HDAC9, ABCC3, SOCS3, ALDH1A1, UGT1A9, ANXA5, UHRF1, TCF4, UGT1A7, EPHX1, RBBP8, U2AF1, CTSD, CYP2B6, EPO, NQO2, IRS2, NCOA3, NOS3, HLA-B, POU5F1B, EXT2, BMI1, HLA-A, APEX1, HP, ELAVL1, EGR1, HABP2, SLC2A2, F3, IL18, LDLR, TTK, PLA2G2A, CEBPB, CKS1B, MT-ND1, NRP1, TIMP3, PRKACA, SHH, IFNA2, FADD, RPS6KB1, PRKCA, CFLAR, PKLR, ING1, COMT, LGALS3, HAMP, AMACR, ACTA2, TFF1, CDH2, DNMT3B, LDHA, GDF15, SPINK1, CTAG2

Column: 12870_2025_6807_MOESM2_ESM.xlsx-Table_S3-Unnamed_9
Genes (72): PPARGC1A, GLS2, CCND3, MSLN, GSTM3, SLC7A6, GNMT, PIK3CD, AURKB, CPT2, ERG, MTA1, MPV17, IDO1, VEGFD, BMP4, HIP1, NAT1, RAD54B, RIPK1, FLT3, CTNND1, FGF1, YBX1, SERPINA3, HSPA6, CCR7, CARS2, ITGA5, KCTD13, CCR5, PRKD1, TCIM, DPP4, IGFBP2, CES1, PTPN3, HMGA1, AMER1, SPARC, MAGEA1, AGO2, EPAS1, CASR, LMNA, FOCAD, HIC1, E2F3, FBP1, CDK12, CLDN1, ILK, MUC5AC, CDX2, CD40LG, MMP3, PTHLH, ARAF, PXN, CDC42, ROS1, NEK8, ETS1, STAT5B, SERPINB5, KLC1, TEK, IGFBP1, AGT, ANXA1, MBL2, MME

Column: 12870_2025_6807_MOESM2_ESM.xlsx-Table_S3-Unnamed_10
Genes (83): DROSHA, PEG10, MIF, THBS4, UGT1A6, DDIT3, CTSB, IKBKB, BECN1, TNFRSF10A, MTTP, PRKDC, EDN1, CXCL10, DDB2, NR5A2, PIK3CB, EZR, CYP7A1, GRB2, GJA1, BRINP1, TF, AGL, SEC61A1, HBEGF, TP63, SHBG, ACACA, ANGPT2, PHKB, TXN, TFR2, THBS1, CSF1, ENO2, MCU, PRPSAP1, CDH4, ADH1C, ITGA6, SULT1A1, MYD88, PPIG, TPX2, VTN, EIF2AK3, FOXA1, DKK1, SOD1, PTPRC, BCL2L11, LIPA, EXT1, PLG, IFI27, AKT3, UFC1, IL2RA, LCN2, CLU, NR3C1, SOX4, URB2, PDE10A, BIRC3, DNAJB11, CCND2, CHGA, TNFSF11, TET2, ITGAV, HLA-DQB1, MAP3K8, PTCH2, BID, TOP1, HERC2, F5, MPL, WNT5A, LPL, BAD

Column: 12870_2025_6807_MOESM2_ESM.xlsx-Table_S3-Unnamed_13
Genes (54): OPCML, SREBF1, GSK3B, LEAP2, EHBP1, JAK1, SLC67A1, RNF220, FMO1, CCDC110, ENO1, TJP2, ANXA2, SLC25A13, PTPN12, PFKFB1, CCNE1, CTTN, RRAS2, RNASE2, TWIST1, PROM1, MPO, HNF1B, FOLH1, EIF4G1, LTO1, PTPRJ, PBOV1, SNCG, DCC, HEPN1, SRGAP1, MAPK14, FOXE1, CSAD, C20orf204, NOTCH2, SCAI, SGK1, SLCO1B3, FAN1, KLLN, IL6R, VOPP1, TFRC, IQGAP1, CSF3, GREM1, ZEB2, FMO4, CAGE1, SASH1, CCN2

Column: 12870_2025_6807_MOESM2_ESM.xlsx-Table_S3-Unnamed_16
Genes (82): FABP3, ADORA3, FABP5, TERT, HSD11B2, PTGDR2, PTGS1, ESR1, ESR2, CES2, VDR, FAAH, SHBG, CD81, AR, SCD, ACP1, PLA2G1B, GRIK1, PTPN11, PRKCH, TOP1, PTGES, BCHE, AMPD2, PTGER4, SIGMAR1, CDC25B, PGR, FFAR1, PTPN6, RORC, PREP, PPARD, G6PD, SERPINA6, RORA, SLC6A4, NR1H3, SLC6A2, CYP51A1, FNTA, PTGS2, PTPN1, SAE1, SRD5A2, SLC10A2, CDC25A, NR3C2, TLR9, NR3C1, HSD17B3, GPBAR1, CDC25C, PTGER2, PDE4D, HMGCR, FABP1, GABBR1, PPARG, UGT2B7, CHRM2, ALOX5AP, POLB, BACE1, PTGIR, HSD11B1, LTB4R, AKR1B10, GRIK2, SLC10A1, PPARA, PTPRF, CYP19A1, NOS2, FABP4, TOP2A, NR1H4, AGTR1, PTPN2, CYP17A1, ALOX5

Column: 12870_2025_6807_MOESM2_ESM.xlsx-Table_S3-Unnamed_18
Genes (23): AR, TOP2A, TOP1, NR1H4, PPARA, NR1H3, ESR1, PTGS2, CDC25A, ESR2, CYP19A1, FABP1, TERT, VDR, NOS2, PPARG, PGR, HMGCR, PTPN11, NR3C1, SRD5A2, CYP17A1, SHBG
